Source: Rummagene, which extracts columns of genes from supplementary tables. Genes are given as human symbols even where the study used another organism, and not in the table's order.

Genes (170): ACAP2, ADAM17, ADAM9, ADISSP, AKT1, ANXA3, APAF1, APPL1, ATP2B4, BAIAP2, BCAR1, BCL9L, BMPR1A, BMPR2, CASK, CAV1, CAV2, CBL, CCN1, CCN2, CD109, CD44, CD63, CITED2, COL1A1, COL1A2, COL2A1, COL3A1, COL4A2, CORO1B, CPNE3, CREB1, CREBBP, CRK, CRKL, CSTF2, CTNNB1, CYFIP1, DAB2, DAB2IP, DCN, DDX5, DKK3, DSTYK, DTYMK, DUSP3, EHD1, EHD4, EMD, ENG, EP300, EPB41L5, EPHA2, ERBB2, EXT2, FAM20C, FBN1, FBN2, FER, FGF2, FGFR1, FLT1, FOXO3, FRS2, FSTL1, FYN, GCLC, GCLM, GIPC1, GLG1, GPC1, GREM1, HAS2, HDAC2, HDAC6, HFE, HGS, HSP90AB1, HSPA5, HSPB1, HTRA2, ID1, ILK, INPP5K, IQGAP1, ITGA5, ITGB3, ITGB5, KIDINS220, LGMN, LIMS1, LOX, MAP1B, MAP2K3, MAP2K5, MAPK1, MAPK14, MAPK7, MCM7, MED1, MEN1, MTSS2, MXRA5, MYO1C, NEDD4, NOTCH1, NRP1, NUCLEOLIN, PAK2, PALS1, PBLD, PDCD4, PDCD5, PDGFRA, PDPK1, PELO, PLCG1, PML, PRKD1, PTK2, PTPN12, PTPRK, RAB35, RAPGEF1, RAPGEF2, RBPJ, RDX, RGMB, ROCK1, ROR2, RUNX2, SACK1G, SDCBP, SFRP1, SHC1, SIRT2, SLC33A1, SLIT2, SMAD2, SMAD4, SMAD5, SNW1, SNX25, SNX6, SORT1, SPRED1, SRC, STAT5B, STK16, STUB1, TAB1, TGFB1, TGFBR1, TGFBR2, TGFBR3, TGFBRAP1, THBS1, TPR, TRIM33, TWF2, UBE2D1, UBE2O, UBE3A, URI1, WNT5A, XIAP, YES1, ZFP36L1, ZFYVE9, ZYX
Column: 41467_2022_32488_MOESM6_ESM.xlsx-TableS3C_HSV-1-Comparisons-Unnamed_108
Caption: 2-to-5-fold (Fig. 1C). In contrast, influenza downregulates many MCS proteins by approximately 2-fold, and HCoV-OC4**3**  Supplementary Data 3

Genes (45): ACAA2, AFG3L2, AGK, AP3B1, APOOL, ATP5IF1, BAD, BAK1, BAX, BCL2L1, BCL2L2, BCS1L, BID, CNP, DNAJC11, GCLC, GHITM, GSK3A, HEBP2, HIP1R, HK2, HSP90AA1, HSPA4, LETM1, MAPK8, MICOS10, MICOS13, NDUFA13, NMT1, NOL3, OXA1L, PDCD5, PEX5, PPIF, SLC25A4, SLC25A5, SLC9A1, SPG7, TIMM10, TIMM13, TIMM50, TIMM8A, TIMM9, TMEM11, TOMM22
Column: 41467_2022_32488_MOESM6_ESM.xlsx-TableS3C_HSV-1-Comparisons-Unnamed_114
Caption: 2-to-5-fold (Fig. 1C). In contrast, influenza downregulates many MCS proteins by approximately 2-fold, and HCoV-OC4**3**  Supplementary Data 3

Genes (37): AKR1C1, ASPH, ATL3, BCAP31, CANX, CAST, CCDC47, COMT, CYP51A1, EMD, FGB, HSP90B1, IKBIP, KTN1, LRRC59, MTDH, MXRA7, NSDHL, P4HA2, PDIA3, RCN2, RPL10, RPL13, RPL24, RPL27A, RPN1, RPS16, RPS23, RPS24, RPS3A, RPS6, RPS8, RTN4, SCD, SOAT1, SYVN1, TMEM230
Column: 41467_2022_32488_MOESM6_ESM.xlsx-TableS3D_InflA-Comparisons-Unnamed_13
Caption: 2-to-5-fold (Fig. 1C). In contrast, influenza downregulates many MCS proteins by approximately 2-fold, and HCoV-OC4**3**  Supplementary Data 3

Genes (89): AARS2, AASS, ACAD9, ACADM, ACADS, ACAT1, ALDH18A1, ALDH1L2, ALDH6A1, ATAD3A, ATAD3B, ATP5F1B, ATP5IF1, BCL2L13, CCDC90B, COA3, COX20, COX5B, COX7A2L, CPOX, CS, CYCS, DAP3, DIABLO, ECHS1, ECI1, ECI2, EIF4E2, ERAL1, ETFA, ETFB, ETHE1, FAHD1, FAM162A, FASTKD4, FDX1, FDXR, FH, GRSF1, HADHA, HCCS, HEATR1, HIBCH, HINT2, HSDL2, HSPD1, IARS2, IDH3A, IDH3B, KGD4, L2HGDH, LONP1, LRPPRC, MAVS, MCCC2, MDH2, MIPEP, MRPL10, MTHFD1L, NDUFAF2, NDUFB6, NDUFB8, OCIAD2, OGDH, OXCT1, PC, PCK2, PHB2, PMPCA, PMPCB, PTCD3, SDHA, SFXN1, SFXN3, SLC25A24, SUCLA2, TACO1, TFAM, TFB2M, TIMM44, TIMMDC1, TOMM20, TOMM22, TOMM40, TRAP1, TUFM, TXN2, UQCRC2, UQCRQ
Column: 41467_2022_32488_MOESM6_ESM.xlsx-TableS3D_InflA-Comparisons-Unnamed_20
Caption: 2-to-5-fold (Fig. 1C). In contrast, influenza downregulates many MCS proteins by approximately 2-fold, and HCoV-OC4**3**  Supplementary Data 3

Genes (12): ABCD3, ACAA1, AGPS, ECI2, FAR1, GSTK1, HSD17B4, PEX13, PEX14, PEX3, SCP2, SLC25A17
Column: 41467_2022_32488_MOESM6_ESM.xlsx-TableS3D_InflA-Comparisons-Unnamed_27
Caption: 2-to-5-fold (Fig. 1C). In contrast, influenza downregulates many MCS proteins by approximately 2-fold, and HCoV-OC4**3**  Supplementary Data 3

Genes (40): ARFGEF1, B2M, B4GALT1, CAND1, COG5, COPB1, COPE, FAM114A1, GCC2, GDF15, GOLGA1, GOLGA2, GOLGA3, GOLGB1, GOLIM4, GOLM1, GOLM2, GOPC, GORASP2, IGF2R, ITM2B, JAM3, MAN1A2, PSMG1, QSOX2, SLC35E1, SLC38A10, STX12, STX6, SYAP1, TBC1D23, TGOLN2, TJAP1, TMEM165, TRIP11, USO1, VTI1B, YIPF3, ZFPL1, ZNF622
Column: 41467_2022_32488_MOESM6_ESM.xlsx-TableS3D_InflA-Comparisons-Unnamed_48
Caption: 2-to-5-fold (Fig. 1C). In contrast, influenza downregulates many MCS proteins by approximately 2-fold, and HCoV-OC4**3**  Supplementary Data 3

Genes (73): ADD1, AHNAK, AHNAK2, AKAP12, ANXA3, B2M, BAG3, BAIAP2, BASP1, CALD1, CAST, CCDC124, CCDC93, CDV3, CRYAB, CSDE1, CSPG4, CTNNA1, CTNNB1, CTNND1, DAB2, DNAJB4, EEF2, EHBP1, EIF5, ENAH, ENO1, EPB41L2, EPB41L3, EPB41L5, EZR, FASN, FLNA, GAPVD1, GPRC5A, HSPB1, KLC2, LIMA1, MAP2K1, MAP4, MSN, MYO1B, MYO1C, NCK1, NCS1, NF2, NIBAN2, NID2, NSFL1C, PAIP1, PALM, PANX1, PDAP1, PHGDH, PPP6R3, PRKCA, RAB23, ROBO1, S100A4, S100A6, SCRIB, SIPA1L1, SLC16A1, SLC1A5, SLC2A1, SNX9, SOD1, STOM, STX4, TBC1D10A, TJP2, TMEM63B, XPC
Column: 41467_2022_32488_MOESM6_ESM.xlsx-TableS3D_InflA-Comparisons-Unnamed_55
Caption: 2-to-5-fold (Fig. 1C). In contrast, influenza downregulates many MCS proteins by approximately 2-fold, and HCoV-OC4**3**  Supplementary Data 3

Genes (8): FAF2, HSD17B11, LPCAT1, LPCAT2, NSDHL, PLIN2, PLIN3, SET
Column: 41467_2022_32488_MOESM6_ESM.xlsx-TableS3D_InflA-Comparisons-Unnamed_62
Caption: 2-to-5-fold (Fig. 1C). In contrast, influenza downregulates many MCS proteins by approximately 2-fold, and HCoV-OC4**3**  Supplementary Data 3

Genes (212): AAMP, ABCE1, ABCF1, ABCF2, ADSL, AHNAK, AHNAK2, AIMP1, AKAP12, AKR1C1, ALG2, AMPD2, AP1G1, APEH, ARFGEF1, ARHGEF1, ARMC6, ASNS, ATXN2, ATXN2L, B2M, BAG3, BAG6, BAIAP2, CACYBP, CALB2, CALCOCO1, CAND1, CAPRIN1, CARS1, CAST, CCDC124, CCDC43, CDV3, CIAO2A, CNN3, COPB1, CRYAB, CSDE1, CSE1L, CYB5A, DARS1, DAZAP1, DDI2, DIS3, DNAJB4, DNM1L, EEF2, EHBP1, EIF2AK2, EIF2B5, EIF2S1, EIF3G, EIF4B, EIF4G1, EIF4G2, EIF5, ELP3, ENAH, ENO1, EPRS1, EPS15, ERAL1, ESD, FAM114A1, FAM120A, FASN, FKBP4, FLII, FLNA, FMR1, FXR1, G3BP2, G6PD, GAPVD1, GEMIN5, GIGYF2, GPS1, GSPT2, HARS1, HSP90AA1, HSPB1, HSPH1, HUWE1, IFIT1, IGF2BP2, IKBKG, KIF5B, KLC2, KPNA1, KPNB1, LARP4, LARP4B, LIMA1, LPP, LRCH3, LTN1, MAGED2, MAP1B, MAP2K1, MAP4, MAPRE1, MCMBP, MTHFD1, NCK1, NEDD8, NF2, NIBAN2, NME1, NR3C1, NSFL1C, NTMT1, NUDC, OLA1, OPTN, OXSR1, PABPC4, PAIP1, PDAP1, PDCL3, PFDN2, PHGDH, PIN1, PKM, PLCG1, PPIL4, PPP3CA, PPP6R1, PPP6R3, PRKCA, PRKCD, PRRC2C, PSAT1, PSMB7, PSMC1, PSMD3, PSMF1, PSMG1, PUM1, PXN, RAB23, RABGAP1, RAD23A, RANBP1, RANGAP1, RARS1, RBMS1, RDH14, RELA, RNASEH2A, RNH1, RPAP3, RPL10, RPL13, RPL19, RPL24, RPL27A, RPN1, RPS16, RPS23, RPS24, RPS3A, RPS6, RPS8, RRM2B, S100A6, SAE1, SAMD4B, SERBP1, SH3GL1, SHC1, SLAIN2, SND1, SNX17, SNX9, SOD1, SPAG9, SPATS2, SPATS2L, SQSTM1, ST13, STAT1, STAU1, STRAP, STXBP5, TAB1, TACC3, TES, THUMPD3, TP53BP2, TSC2, TTC1, TXN, TXNDC9, TXNL1, UBA5, UBA6, UBQLN2, VCP, WARS1, WDR26, XPNPEP1, XPO1, XPOT, YARS1, YBX1, YTHDF2, ZC3H15, ZC3H4, ZC3HAV1, ZFYVE16, ZNF622
Column: 41467_2022_32488_MOESM6_ESM.xlsx-TableS3D_InflA-Comparisons-Unnamed_69
Caption: 2-to-5-fold (Fig. 1C). In contrast, influenza downregulates many MCS proteins by approximately 2-fold, and HCoV-OC4**3**  Supplementary Data 3

Genes (351): ABL1, ACTL6A, ADAR, ADD1, ADI1, ADPRS, ANLN, ANP32A, ANP32B, ANP32E, AQR, ARFGEF1, ARGLU1, ARID1A, ASF1A, ATAD2, AURKB, BAG6, BCL9L, BMS1, BOD1L1, BOP1, BPTF, BRD4, BYSL, C9orf78, CACYBP, CAND1, CAPG, CARM1, CBX5, CCDC86, CCNK, CCNT1, CDC27, CDK12, CDK2, CDKN2AIP, CEBPB, CELF1, CENPB, CHAMP1, CHD4, CHD8, CIZ1, CNDP2, COPS5, CPSF1, CPSF6, CREB1, CREBBP, CRKL, CSE1L, CSPG4, CSTF1, CSTF2, CSTF2T, CSTF3, CTBP1, CTNNBL1, CTR9, CUL2, CUL4B, DAXX, DAZAP1, DDB1, DDI2, DDX21, DEK, DIS3, DNAJB4, DNAJB6, DNAJC8, DOCK1, DPF3, DVL2, EFTUD2, ELAC2, ERCC3, ERCC5, EWSR1, FAHD1, FAM114A1, FAM50A, FEN1, FIP1L1, FKBP4, FKBP5, FLII, FOSL2, FOXP1, FUBP1, FUS, GABPA, GATAD2A, GATAD2B, GET3, GET4, GINS3, GLYR1, GPKOW, GPS1, GRWD1, GTF2E2, GTF2F1, GTF2I, GTF3C5, H1-10, HDAC1, HDGF, HEATR3, HECTD1, HEXIM1, HNRNPA0, HNRNPA1, HNRNPA2B1, HNRNPA3, HNRNPAB, HNRNPC, HNRNPD, HNRNPF, HNRNPH1, HNRNPH2, HNRNPK, HNRNPL, HNRNPM, HNRNPR, HNRNPU, HNRNPUL1, HNRNPUL2, HSPH1, HTATSF1, HUWE1, ILF3, IMP3, IRF2BP2, IRF2BPL, ITCH, IWS1, JUN, KDM3B, KHDRBS1, KHSRP, KIF20A, KIF23, KIF2A, KIN, KPNA1, KPNA2, KPNA4, KPNB1, KRR1, LONP1, LOXL2, LSM2, LYAR, MAGED2, MBD2, MBNL1, MCM2, MCM4, MCM5, MCM6, MCM7, MCMBP, MEF2D, METTL1, MGLL, MKI67, MMS19, MNAT1, MORF4L2, MTA1, MTA2, MYO6, NACC1, NANS, NASP, NCBP2, NEDD8, NFRKB, NOL6, NONO, NOP14, NOP58, NOSIP, NPM1, NR3C1, NSA2, NSFL1C, NTMT1, NUCLEOLIN, PALM, PARP1, PBRM1, PCNA, PCNP, PDCL3, PDS5A, PDS5B, PDXK, PELP1, PES1, PHAX, PHF23, PHF5A, PIN1, PKN2, POGZ, POLD2, POLR1A, POLR1F, POLR1G, PPHLN1, PPIL2, PPIL4, PPM1G, PPP1R10, PPP1R8, PPP3CA, PPP4R2, PPP6R3, PRKDC, PRPF3, PRPF8, PSIP1, PSMA1, PSMB2, PSMB7, PSMC1, PSMD3, PSMD4, PSMD7, PSME3, PSMG1, PSPC1, PTMA, PUF60, QRICH1, RABGGTA, RACGAP1, RAD21, RAD23A, RALY, RAN, RANBP3, RBBP4, RBBP7, RBM12, RBM15, RBM15B, RBM22, RBM3, RBM5, RBM7, RCOR1, RDH14, RECQL, RFC1, RFC4, RNASEH2A, RNASEH2B, RNF20, RPA1, RPL27, RPS6KA4, RRM2B, RRP1B, RSF1, RSL24D1, RTCA, RUNX2, SAE1, SAFB, SAP30BP, SCAF4, SCAF8, SCRIB, SENP1, SET, SF3A1, SF3B5, SFPQ, SIN3A, SKIC8, SLTM, SMARCA5, SMARCC1, SMARCC2, SMARCD2, SMARCD3, SMC1A, SMNDC1, SNRNP70, SNRPC, SNW1, SPTY2D1, SREK1, SRRT, SRSF5, SRSF7, STAG1, STAT1, STX6, SUGP1, SUGP2, SUPT5H, TAF15, TBK1, TCERG1, TEAD1, TGOLN2, TKT, TOP2B, TRA2B, TRIM28, TRMT6, TSNAX, TXN, U2AF2, UBA6, UBE2M, UBXN7, UHRF2, VCP, VWA5A, WAC, WBP11, WDHD1, WDR26, WDR3, WDR33, WDR55, WIZ, XPC, XPO1, XPO5, XPOT, XRCC1, XRCC5, XRCC6, XRN2, ZC3H4, ZCCHC8, ZFTRAF1, ZNF207, ZNF281, ZNF326, ZNF593, ZNF638, ZRANB2
Column: 41467_2022_32488_MOESM6_ESM.xlsx-TableS3D_InflA-Comparisons-Unnamed_76
Caption: 2-to-5-fold (Fig. 1C). In contrast, influenza downregulates many MCS proteins by approximately 2-fold, and HCoV-OC4**3**  Supplementary Data 3

Genes (69): ABL1, AFG3L2, AHNAK, ANO6, ANXA2, ANXA6, ATG5, ATP1B1, ATP2A2, ATP2B1, ATP2B4, ATP2C1, BAX, BIN1, CACNA2D1, CAMK2D, CDK5, CHERP, CUL5, DIAPH1, EHD3, F2, F2R, FGF2, FKBP1A, FMR1, G6PD, GAS6, GSTM2, GSTO1, HOMER3, HSPA2, HTT, ITGAV, ITPR3, LETM1, LGALS3, MCOLN1, MCU, MICU1, NCS1, PANX1, PKD2, PLCG1, PMPCB, PRKACA, PRNP, PSEN1, RASA3, SEC61A1, SLC3A2, SLC8A1, SLC9A1, SNCA, SRI, STIM1, STOML2, SUMO1, THY1, TMCO1, TMEM165, TRPA1, TRPM4, TRPV2, UBASH3B, UBQLN1, VDAC1, VMP1, YWHAE
Column: 41467_2022_32488_MOESM6_ESM.xlsx-TableS3D_InflA-Comparisons-Unnamed_97
Caption: 2-to-5-fold (Fig. 1C). In contrast, influenza downregulates many MCS proteins by approximately 2-fold, and HCoV-OC4**3**  Supplementary Data 3

Genes (76): ABCD1, ACADVL, ACSL3, AKT1, AKT2, APOB, APOE, APPL2, ASAH1, ATP1A1, CAPN2, CAV1, CCN1, CD81, CDC42, CDK4, CERS2, CHP1, CPT1A, CREB1, DAB2, DDX20, DHCR7, DKK3, DNAJC19, EDF1, EIF6, ERLIN1, ERLIN2, F2, FABP3, FABP5, FGF2, FGFR3, GOLM1, H6PD, IDH1, IGFBP7, IRS1, LACTB, LAMTOR1, LDLR, LPCAT1, LPCAT3, MACROH2A1, MBOAT7, MTOR, NFKB1, NPC2, ORMDL3, PANK2, PDGFRA, PDGFRB, PDK1, PHB2, PIK3R4, PIP4K2A, PIP4K2B, PIP4K2C, POR, PRKAA1, PRKCD, PSAP, PTK2, RNF213, SCARB1, SF1, SIRT1, SNCA, SOD1, SRC, STOML2, STUB1, TBL1XR1, TSPO, ZMPSTE24
Column: 41467_2022_32488_MOESM6_ESM.xlsx-TableS3D_InflA-Comparisons-Unnamed_104
Caption: 2-to-5-fold (Fig. 1C). In contrast, influenza downregulates many MCS proteins by approximately 2-fold, and HCoV-OC4**3**  Supplementary Data 3

Genes (290): AAAS, ABCC4, ABCD1, ABCD3, ABLIM3, ACOT8, ACTA1, ACTR2, ACTR3, AFG3L2, ANLN, ARF4, ARFIP2, ARHGEF10, ARL3, ARL8B, ARMC9, ASAP1, ATG13, ATG3, ATG5, ATG7, ATG9A, ATP2A2, ATP6V0D1, ATP6V1D, ATXN10, ATXN2, ATXN2L, AUP1, AURKA, AURKB, BAG3, BAK1, BAX, BCCIP, BECN1, BNIP3, BOP1, BRIX1, C1QBP, CCDC57, CCDC88A, CDK2, CDS2, CEP250, CEP41, CETN2, CFL2, CHMP1A, CHMP2A, CHMP4A, CHMP4B, CHMP5, CHMP6, CHMP7, CIRBP, CLASP1, CLASP2, CLN3, CNOT1, CNOT2, CSDE1, CSNK1D, CSRP1, CSRP2, DBNL, DCTN1, DDX3X, DDX6, DHX29, DHX30, DHX37, DRG1, DYNC1H1, DYNLL1, EDC3, EHD1, EHD2, EHD3, EHD4, EIF2A, EIF2S1, EIF6, EMC6, ERAL1, EXOC4, EXOC5, EZR, FASTKD2, FLII, FLNA, FLNC, FSCN1, G3BP1, G3BP2, GABARAPL2, GBA1, GBF1, GDI2, GOLGA2, GORASP2, GSN, HACL1, HGS, HNRNPU, HTT, HUWE1, INCENP, ITGB1, KIF11, KIF15, KIF23, KIF2A, KIF4A, KIFC1, KNTC1, KPNB1, LIMD1, LSM14A, LSM3, LSM4, MAP1LC3B, MAP4, MAPRE1, MAPRE2, MAPRE3, MAVS, MDN1, MRPL20, MRPL22, MRPS11, MRPS2, MRPS7, MRTO4, MSN, MTCH2, MYL9, NDC80, NEK7, NLE1, NOP2, NOTCH1, NPM1, NPTX1, NSFL1C, NUDCD3, NUMA1, NUP62, OCRL, PAFAH1B1, PARVA, PATL1, PCM1, PDCD6IP, PDGFRA, PDGFRB, PEX13, PEX14, PEX3, PHF23, PIK3C3, PIP4K2A, PIP4K2B, PIP4K2C, PLEC, PLK1, POGZ, POLDIP2, PRC1, PRKAA1, PRKAR1A, PRKDC, PRRC2C, PSEN1, PTPN23, RAB14, RAB1A, RAB1B, RAB23, RAB32, RAB33B, RAB34, RAB3GAP1, RAB3GAP2, RAB43, RAB5A, RAB8A, RAB8B, RABEP2, RACGAP1, RALB, RCC1, RDX, RHOA, RNF213, RO60, RP2, RPF2, RPL10, RPL11, RPL23A, RPL24, RPL3, RPL38, RPL5, RPL6, RPLP0, RPS14, RPS15, RPS19, RPS23, RPS27, RPS27L, RPS28, RPS3, RPS5, RPSA, RRP7A, RRS1, SBDS, SCFD1, SCP2, SDC1, SDC4, SDCBP, SEC22B, SEPTIN7, SEPTIN9, SH3GLB1, SH3PXD2B, SMC1A, SMC3, SNAP29, SNF8, SNX18, SNX4, SPAG5, SQLE, SRC, STAG1, STAG2, STAM, STAM2, STING1, STOML2, STX12, STX18, STX7, SYNPO, TBC1D20, TCIRG1, TFRC, TIA1, TMEM237, TMF1, TMOD2, TMOD3, TPM1, TPR, TPX2, TRAPPC12, TRAPPC8, TSG101, TUBB, TUBGCP2, TUBGCP3, UBAP2L, UBQLN1, UBQLN2, VAT1, VPS11, VPS25, VPS28, VPS36, VPS37A, VPS37B, VPS4A, VPS4B, VTA1, WDR1, WDR11, WDR62, WIPI2, XRCC5, YAP1, YTHDF1, YTHDF2, YTHDF3, ZNF207
Column: 41467_2022_32488_MOESM6_ESM.xlsx-TableS3D_InflA-Comparisons-Unnamed_111
Caption: 2-to-5-fold (Fig. 1C). In contrast, influenza downregulates many MCS proteins by approximately 2-fold, and HCoV-OC4**3**  Supplementary Data 3

Genes (531): AAK1, ABCA1, ABCC4, ABL1, ACSL3, ACTR1A, AKT2, ANKFY1, ANKRD13A, ANO6, ANXA11, ANXA2, ANXA3, AP1B1, AP1G1, AP1M1, AP1S1, AP1S2, AP2A1, AP2A2, AP2B1, AP2M1, AP2S1, AP3B1, AP3D1, AP3M1, AP3S1, APOE, APP, APPL1, APPL2, ARCN1, ARF3, ARF4, ARF5, ARF6, ARFGAP1, ARFGAP2, ARFGAP3, ARFGEF1, ARFIP1, ARHGAP1, ARHGAP17, ARL1, ARL3, ARL8B, ATAD1, ATG3, ATG5, ATP2A2, ATP2C1, ATP6AP1, ATP6V1H, ATP9A, ATXN2, AXL, B2M, BACE1, BCAP29, BECN1, BET1, BET1L, BICD2, BIN1, BLOC1S2, BMP2K, BNIP1, C17orf75, CALR, CAMK1D, CANX, CAP1, CASK, CAV1, CBL, CBLL1, CCDC22, CCDC93, CD151, CD2AP, CD320, CD47, CD63, CD81, CD9, CDC42, CDH13, CDK5, CHMP1A, CHMP2A, CHMP4A, CHMP4B, CHMP5, CHMP6, CHMP7, CLASP1, CLASP2, CLINT1, CLN3, CLTA, CLTB, CLTC, CLU, CNN2, COG1, COG2, COG4, COG5, COG6, COG7, COMMD1, COPA, COPB1, COPB2, COPE, COPG1, COPG2, COPS5, COPZ1, COPZ2, CPNE1, CSK, CSNK1D, CTBP2, CTNNB1, CTTN, CUL3, CYTH3, DAB2, DBNL, DCTN1, DENND10, DNAJC13, DNAJC5, DOCK1, DPYSL2, DTX3L, EEA1, EHBP1, EHD1, EHD2, EHD3, EHD4, ELMO2, EPG5, EPHB2, EPN1, EPN2, EPS15, EPS15L1, ERC1, ERGIC1, ERGIC2, ERGIC3, EXOC1, EXOC2, EXOC3, EXOC4, EXOC5, EXOC6, EXOC6B, EXOC7, EXOC8, EZR, FAM91A1, FCGRT, FCHO2, FGB, FKBP15, FLNA, FLOT1, FMR1, GABARAPL2, GAK, GAPVD1, GAS6, GBF1, GCC2, GDI1, GDI2, GGA1, GGA3, GIPC1, GIT1, GNAI2, GNAI3, GOLGA2, GOLGA4, GOLGA5, GOLGA7, GOLPH3L, GOLT1B, GOPC, GOSR1, GOSR2, GPR107, GRB2, GREM1, GRIPAP1, GSN, GULP1, H1-1, HEATR5B, HGS, HIP1, HIP1R, HMGB1, HMOX1, HNRNPK, HOOK3, HRAS, HSPA14, HSPA2, HSPA8, HSPG2, HTT, HYOU1, IER3IP1, IGF2R, INPPL1, ITGA2, ITGA4, ITGAV, ITGB1, ITGB3, ITSN1, ITSN2, JAGN1, JMJD6, KDELR1, KDELR3, KIF1C, LAMP1, LAMTOR1, LAPTM4B, LDLR, LGALS3, LGALS3BP, LIN7C, LLGL1, LMAN1, LMAN2, LMAN2L, LOXL2, LRP1, LRP10, LRP12, LRPAP1, LYAR, LYPLA1, M6PR, MACF1, MAP2K1, MAP2K2, MAPK1, MAPK3, MFGE8, MIA3, MIB1, MICAL1, MICALL1, MKLN1, MON2, MRC2, MSN, MTMR6, MYD88, MYH9, MYO18A, MYO1B, MYO1E, MYO5A, MYO6, NAPA, NAPG, NBAS, NECAP1, NECAP2, NEDD4, NEDD4L, NME1, NOTCH1, NRBP1, NRP1, NSF, NUMB, OCIAD1, OCIAD2, OPTN, PACSIN2, PACSIN3, PDCD6, PDCD6IP, PDLIM7, PEAR1, PEF1, PEG10, PFN2, PI4KB, PICALM, PIK3C2A, PIK3C3, PIK3R4, PIP4K2A, PIP4K2B, PIP5K1A, PITPNB, PLIN3, PLSCR1, PPP3CA, PPP3CB, PPP3CC, PPP6C, PPT1, PREB, PRKAA1, PRKCD, PSEN1, PTK2, PTPN23, PTX3, PYCARD, RAB10, RAB11B, RAB11FIP1, RAB11FIP5, RAB12, RAB13, RAB14, RAB1A, RAB1B, RAB21, RAB22A, RAB27A, RAB2B, RAB31, RAB32, RAB33B, RAB34, RAB35, RAB3B, RAB3GAP1, RAB43, RAB4A, RAB4B, RAB5A, RAB5B, RAB5C, RAB6A, RAB8A, RAB8B, RABEP1, RABEP2, RAC1, RAC2, RALA, RAP1A, RAP1B, RDX, REPS1, RER1, RHOG, RIN1, RINT1, ROCK1, RP2, S100A10, S100A13, SAR1A, SAR1B, SCAMP1, SCAMP2, SCAMP3, SCARB1, SCARB2, SCFD1, SCFD2, SCRIB, SCRN1, SCYL1, SCYL2, SDC1, SDC4, SDCBP, SDF4, SEC13, SEC16A, SEC22B, SEC23A, SEC23B, SEC23IP, SEC24A, SEC24B, SEC24C, SEC24D, SEC31A, SEPTIN4, SERPINE1, SH3BP1, SH3BP4, SH3GL1, SH3KBP1, SIRPA, SMAP1, SMPD1, SNAP23, SNAP29, SNAPIN, SNCA, SNF8, SNX1, SNX12, SNX17, SNX18, SNX2, SNX27, SNX3, SNX4, SNX5, SNX6, SNX8, SNX9, SOD1, SPAG9, SPTBN1, SQSTM1, SRC, STAM, STX10, STX12, STX18, STX2, STX4, STX5, STX6, STX7, STX8, STXBP1, STXBP3, STXBP5, SURF4, SYNGR1, SYNGR2, SYNJ2, SYT11, SYTL2, TAPBP, TBC1D10A, TBC1D10B, TBC1D17, TBC1D20, TBC1D23, TBC1D4, TBC1D5, TFG, TFRC, TGFBR2, TGM2, THBS1, TM9SF4, TMED1, TMED10, TMED2, TMED4, TMED5, TMED9, TMEM115, TMEM167A, TMEM87A, TNFAIP2, TOM1, TOR1A, TRAPPC1, TRAPPC11, TRAPPC12, TRAPPC3, TRAPPC4, TRAPPC5, TRAPPC8, TRIP10, TRIP11, TSC2, TSG101, TXLNA, TXNDC5, UBE2O, UBE3A, UBQLN2, UEVLD, USE1, USO1, USP7, VAMP2, VAMP3, VAMP7, VCP, VPS11, VPS13C, VPS16, VPS18, VPS25, VPS26A, VPS26B, VPS28, VPS29, VPS33A, VPS33B, VPS35, VPS35L, VPS36, VPS39, VPS41, VPS45, VPS4A, VPS4B, VPS52, VPS53, VTA1, VTI1A, VTI1B, WASF2, WDR11, YES1, YIF1A, YIF1B, YIPF4, YIPF5, YKT6, ZFPL1, ZFYVE16, ZW10
Column: 41467_2022_32488_MOESM6_ESM.xlsx-TableS3D_InflA-Comparisons-Unnamed_118
Caption: 2-to-5-fold (Fig. 1C). In contrast, influenza downregulates many MCS proteins by approximately 2-fold, and HCoV-OC4**3**  Supplementary Data 3

Genes (652): AARS1, AATF, ABL1, ACAA2, ACIN1, ACTN1, ACTN4, ACVR1, ADAM17, ADAM9, ADAR, ADISSP, ADNP, AHCYL1, AIFM1, AIFM2, AIMP1, AIMP2, AKAP12, AKR1B1, AKT1, AKT2, ANKLE2, ANO6, ANP32A, ANP32B, ANP32E, ANXA3, ANXA4, ANXA5, APEX1, API5, APIP, APOE, APP, APPL1, APPL2, ARF4, ARF6, ARHGDIA, ARHGEF2, ARHGEF7, ARL6IP1, ARL6IP5, ASNS, ATAD3A, ATG3, ATG5, ATG7, ATP2B4, ATP5F1A, ATP7A, AURKA, AURKB, AXL, B4GALT1, BACE1, BAG3, BAG4, BAG6, BAIAP2, BAK1, BAX, BCAP29, BCAR1, BCL2L13, BCL9L, BCLAF1, BECN1, BID, BIN1, BLOC1S2, BMPR1A, BMPR2, BNIP1, BNIP3, BRAT1, C1QBP, C6orf120, CADM1, CALR, CAMK1D, CAMK2D, CAPN2, CASK, CASP3, CASP4, CAST, CAT, CAV1, CBL, CCAR1, CCN1, CCN2, CD109, CD248, CD44, CD63, CDC34, CDC42, CDC73, CDK1, CDK11A, CDK5, CDK5RAP3, CDKN1A, CDKN2A, CEBPB, CFL1, CHD8, CIAPIN1, CILP, CIT, CKAP2, CLN3, CLPTM1L, CLU, COL1A1, COL1A2, COL2A1, COL3A1, COL4A2, COPS5, CORO1B, CPNE3, CREB1, CREBBP, CRIM1, CRK, CRKL, CRYAB, CSNK1D, CSNK2A1, CSNK2A2, CSTF2, CTDSPL2, CTNNA1, CTNNB1, CTNNBL1, CTSB, CTSC, CTSD, CTTN, CUL1, CUL2, CUL3, CUL4A, CUL5, CYFIP1, DAB2, DAD1, DAP, DAP3, DAPK3, DAXX, DCUN1D3, DDAH2, DDB1, DDRGK1, DDX20, DDX3X, DDX41, DDX42, DDX47, DDX5, DFFA, DHCR24, DIABLO, DIDO1, DIPK2A, DKK3, DNAJA1, DNAJA3, DNAJB6, DNAJC10, DNAJC3, DNAJC5, DNASE2, DNMT1, DOCK1, DPF2, DTYMK, DUSP3, DYNC1LI2, DYNLL1, EEF1A1, EEF1E1, EHD1, EHD4, EI24, EIF2AK2, EIF2B5, EIF2S1, EIF4A3, EIF5A, ELMO2, EMC4, EMD, EMILIN1, ENDOG, ENG, ENO1, EPB41L3, EPB41L5, EPHA2, EPN2, ERCC2, ERCC3, ERCC5, ERP29, EVA1A, EXOC5, EXOG, EXT2, F2R, FAF1, FAM162A, FAP, FAS, FASTKD2, FBN1, FERMT2, FGB, FGF2, FGFR3, FHL2, FKBP1A, FKBP8, FLNA, FNTA, FOSL1, FOXP1, FST, FSTL1, FUT8, FXR1, G6PD, GAPDH, GAS6, GBA1, GBE1, GCLM, GDF15, GGCT, GHITM, GIPC1, GLG1, GLO1, GNAI2, GNAI3, GPC1, GPI, GPX1, GREM1, GRN, GSK3A, GSN, GSTP1, GULP1, HAX1, HDAC1, HDAC2, HDGF, HGS, HINT1, HINT2, HIP1, HIP1R, HK2, HMGA2, HMGB1, HMGB2, HMOX1, HNRNPK, HRAS, HS1BP3, HSP90AA1, HSP90AB1, HSP90B1, HSPA5, HSPB1, HSPD1, HTRA1, HTRA2, HTT, HYOU1, ICAM1, IER3IP1, IFI16, IFIT2, IFIT3, IGBP1, IGF2R, IKBKG, IL6ST, ILK, INPP5K, IQGAP1, ITCH, ITGA1, ITGA3, ITGA4, ITGA5, ITGA6, ITGAV, ITGB1, ITGB3, ITGB5, ITM2C, ITPRIP, JUN, KANK2, KCNMA1, KDELR1, KDM1A, KIDINS220, KPNA1, KRAS, LANCL1, LCMT1, LEMD2, LEMD3, LGALS1, LGALS3, LIMS1, LMNA, LOX, LTBP1, LTBP2, LTBR, MAD2L1, MAGED1, MAP1B, MAP1S, MAP2K3, MAP2K4, MAP4K4, MAPK1, MAPK14, MAPK3, MAX, MCM2, MCM7, MED1, MEF2D, MICAL1, MIEN1, MIF, MMP2, MNAT1, MRPL41, MRPS30, MSH2, MSH6, MTCH1, MTCH2, MTDH, MTOR, MX1, MYBBP1A, MYD88, MYO18A, MYO1C, NAA15, NAA35, NAE1, NBN, NCK1, NCKAP1, NCSTN, NDST1, NDUFA13, NDUFAF4, NDUFS1, NDUFS3, NEDD4, NEO1, NES, NF1, NF2, NFKB1, NHERF1, NIBAN2, NLE1, NME1, NME3, NOC2L, NONO, NOTCH1, NOTCH2, NPM1, NPTN, NPTX1, NQO1, NR3C1, NRP1, NRP2, NUCLEOLIN, NUMA1, NUP62, OGT, ORMDL3, P4HB, PA2G4, PAK2, PAK4, PALS1, PARK7, PARP1, PAWR, PCDHGC3, PCID2, PDCD10, PDCD5, PDCD6, PDCD6IP, PDCL3, PDGFRA, PDGFRB, PDIA3, PDK1, PEA15, PEG10, PELO, PHB1, PHB2, PHIP, PHLDA1, PHLDA2, PIGT, PIN1, PKN1, PKN2, PLAUR, PLCG1, PLEKHO2, PLK1, PLSCR1, PMAIP1, PML, POR, PPIA, PPID, PPIF, PPM1A, PPM1F, PPP1CA, PPP1R10, PPP1R9B, PPP2CB, PPP2R1A, PPT1, PRDX2, PRDX3, PRDX5, PRKAA1, PRKCA, PRKCD, PRKDC, PRKRA, PRNP, PSEN1, PSMD10, PSME3, PTK2, PTMA, PTMS, PTPN11, PTPN12, PTPRK, PTRH2, PTTG1IP, PUF60, PXN, PYCARD, QRICH1, RAB14, RAB35, RABEP1, RAD21, RAF1, RALB, RAP1A, RASA1, RB1, RBM10, RBM25, RBM5, RBPJ, RDX, RELA, RHOA, RIPK1, RNPS1, ROBO1, ROCK1, ROCK2, RPL10, RPL26, RPS27L, RPS3, RPS3A, RPS6, RPS6KA3, RPS7, RRAGA, RRAGC, RRM2B, RRP1B, RRP8, RSL1D1, RTN4, RUNX2, SAP18, SARM1, SCRIB, SDCBP, SDF2L1, SEMA3A, SENP1, SEPTIN4, SERPINB2, SERPINE1, SET, SFPQ, SFRP1, SGPL1, SGPP1, SH3GLB1, SH3KBP1, SHC1, SHOC2, SIGMAR1, SIN3A, SIRT1, SIRT2, SLC25A4, SLC25A5, SLC25A6, SLC27A4, SLC2A10, SLC33A1, SLC39A10, SLC75A1, SLC7A11, SLC9A1, SLK, SLTM, SMAD3, SMNDC1, SMPD1, SMURF2, SNCA, SNW1, SNX6, SOD1, SOD2, SON, SP100, SPRY2, SPTLC1, SQSTM1, SRC, SRPK2, SRSF6, ST3GAL1, STAT1, STAT3, STEAP3, STK24, STK3, STRAP, STUB1, STX4, STXBP1, SUPV3L1, SYAP1, SYVN1, TAB1, TAF6, TAOK1, TAX1BP1, TBX2, TCIRG1, TCP1, TFRC, TGFB1I1, TGFBR2, TGM2, THBS1, THOC1, THOC6, TIA1, TIAL1, TIMM50, TIMP1, TIMP3, TJP1, TLE1, TMBIM1, TMBIM6, TMEM109, TMEM214, TMF1, TNFRSF10B, TNFRSF10D, TNFRSF12A, TOMM22, TOP2A, TP53BP2, TPR, TPT1, TPX2, TRAP1, TRIM32, TRIM33, TSC2, TSPO, TWF2, TXNDC12, TXNDC5, UACA, UBB, UBE2M, UBE2O, UBE2Z, UBE3A, UBE4B, UBQLN1, UFL1, UFM1, URI1, USP15, USP28, USP36, USP47, USP8, USP9X, VASN, VCP, VPS35, WFS1, YAP1, YARS1, YES1, YME1L1, YWHAZ, ZC3HC1, ZEB1, ZMPSTE24, ZNF622, ZYX
Column: 41467_2022_32488_MOESM6_ESM.xlsx-TableS3D_InflA-Comparisons-Unnamed_125
Caption: 2-to-5-fold (Fig. 1C). In contrast, influenza downregulates many MCS proteins by approximately 2-fold, and HCoV-OC4**3**  Supplementary Data 3

Genes (39): ACAA2, AFG3L2, AGK, AP3B1, APOOL, ATP5IF1, BAK1, BAX, BCS1L, BID, BLOC1S2, BNIP3, CNP, DNAJC11, GHITM, GSK3A, HEBP2, HIP1R, HK2, HSP90AA1, HSPA4, LETM1, MICOS10, MICOS13, NDUFA13, NMT1, OXA1L, PDCD5, PMAIP1, PPIF, SLC25A4, SLC25A5, SLC9A1, SNCA, TIMM13, TIMM50, TIMM9, TMEM11, TOMM22
Column: 41467_2022_32488_MOESM6_ESM.xlsx-TableS3D_InflA-Comparisons-Unnamed_132
Caption: 2-to-5-fold (Fig. 1C). In contrast, influenza downregulates many MCS proteins by approximately 2-fold, and HCoV-OC4**3**  Supplementary Data 3

Genes (36): ALB, ASPH, ATL3, BCAP31, CANX, CAST, CCDC47, COMT, CYP51A1, ELOVL5, EMD, HSP90B1, IKBIP, KTN1, LRRC59, MTDH, NSDHL, P4HA2, PDIA3, RCN2, RPL10, RPL13, RPL24, RPL27A, RPN1, RPS16, RPS23, RPS24, RPS3A, RPS6, RPS8, RTN4, SCD, SOAT1, SYVN1, TMEM230
Column: 41467_2022_32488_MOESM6_ESM.xlsx-TableS3E_OC43-Comparisons-Unnamed_10
Caption: 2-to-5-fold (Fig. 1C). In contrast, influenza downregulates many MCS proteins by approximately 2-fold, and HCoV-OC4**3**  Supplementary Data 3

Genes (93): AARS2, AASS, ACAD9, ACADM, ACADS, ACAT1, ALDH18A1, ALDH6A1, ARMC10, ATAD3A, ATAD3B, ATP5F1B, ATP5IF1, BAD, BCL2L13, COX20, COX5B, COX7A2L, CPOX, CS, CYCS, DAP3, DHODH, DIABLO, ECHS1, ECI1, ECI2, EIF4E2, ERAL1, ETFA, ETFB, ETHE1, FAHD1, FAM162A, FASTKD4, FDXR, FH, GRSF1, HADHA, HCCS, HEATR1, HIBCH, HINT2, HKDC1, HSDL2, HSPD1, IARS2, IDH3A, IDH3B, KGD4, L2HGDH, LONP1, LRPPRC, MAOA, MAVS, MCCC2, MDH2, MIPEP, MRPL10, MTHFD1L, MTIF2, NDUFAF2, NDUFB6, NDUFB8, OCIAD2, OGDH, OXCT1, PC, PHB2, PMPCA, PMPCB, PTCD3, PTPMT1, SDHA, SFXN1, SFXN3, SLC25A24, SUCLA2, TACO1, TFAM, TFB2M, TIMM17A, TIMM44, TIMMDC1, TOMM20, TOMM22, TOMM40, TRAP1, TTC19, TUFM, TXN2, UQCRC2, UQCRQ
Column: 41467_2022_32488_MOESM6_ESM.xlsx-TableS3E_OC43-Comparisons-Unnamed_15
Caption: 2-to-5-fold (Fig. 1C). In contrast, influenza downregulates many MCS proteins by approximately 2-fold, and HCoV-OC4**3**  Supplementary Data 3

Paper: PMC9366835 (part 4 of 5)
